Paper: PMC8070175
Gene lists read by software from the paper's tables and supplementary files (Rummagene). Names were converted to human gene symbols, whatever the organism studied; row order is not kept.

Column: animals-11-01092.nxml--Gene
Caption: corresponding endometrium following the transfer of different GD 7 embryo QG were given in **Table 3**  p-values of pairwise comparisons of protein expressions in gestational day (GD) 16 conceptus 1 and corresponding endometrium in repeat breeder cows 2 following transfer of different GD 7 embryo quality grades (QG) 3Embryo QG1 vs. 3PPARGRXRGIFNTISG15SLC2A1CXCL10SLC27A6MUC1
Genes (7): CXCL10, ISG15, MUC1, PPARG, RXRG, SLC27A6, SLC2A1
